Paper: PMC13325942
Gene lists read by software from the paper's tables and supplementary files (Rummagene). Names were converted to human gene symbols, whatever the organism studied; row order is not kept.

Column: CPR-9999-e70250-s001.docx-1-Gene; CPR-59-e70250-s001.docx-1-Gene
Genes (20): ATP5F1A ATP5PB COQ3 COX5A COX7A2 HK1 MRTO4 NDUFA8 NDUFS1 NIP7 ODC1 PFKP PGK1 PKM SQSTM1 SRM TFRC TRIB3 TXNRD1 UQCR10
